Source: Rummagene, which extracts columns of genes from supplementary tables. Genes are given as human symbols even where the study used another organism, and not in the table's order.

Genes (527): XPOT, ULBP1, ARMC2, TESK1, PSAT1, DOCK2, GRPEL2, DDR2, COMTD1, DKK1, NRG1, KLHL26, ANKRD11, ZNF524, SIPA1, SRM, ARID3B, LRFN4, CRYAB, CELF2, LYPLA2, SGSH, EPCAM, SNTG1, GCA, ARRDC4, BAHCC1, FAM219A, NARS1, ACSM3, OAS3, NEU4, FAM241A, PSPH, MAP2, CPE, CCDC85B, DYNC2I1, PLCL2, CCDC86, ABLIM3, ANGPT1, IRX3, AOC2, MME, MAPK11, TNFRSF1B, SLC1A4, TRIB3, C6orf62, MCCC2, MRPL41, HLTF, ATF4, GDAP1, LYPD1, YPEL5, GLP2R, LXN, KIRREL3, LPAR2, TOGARAM2, ICA1, TARS1, PCSK1, ZNF419, NR2F1, RAD9B, DIO2, OSCP1, TSPAN13, SLC7A11, KCNS3, SHMT2, KIF3B, RBM38, YIF1B, H3C13, FGG, SAMD4A, CEBPG, CNKSR1, TXNIP, CHAC1, CTH, CRMP1, LAMP3, EVI2B, LDHAL6B, SEC14L4, PFN4, SAP30, MDH1B, FIBCD1, KDM6B, BTG2, RAI1, EHHADH, CTSS, LAMA5, KCNMB4, HOXB9, LRATD2, RDM1, TNFAIP1, CMKLR2, ZNF274, STEAP1, AGT, NT5E, RSL24D1, AVL9, RUNDC3B, ACSF2, CIRBP, DDIT4, SYNGAP1, FAXDC2, GAD1, SDK1, LMCD1, EDN2, MFSD2A, SNTB1, TBXA2R, UTS2, PHGDH, EIF3D, DUSP1, PTCD2, HDAC11, NFIC, SRPX2, GDF15, SLC19A1, SLC39A10, ACBD5, SLC1A1, OGN, GTPBP2, GPX1, CXXC4, ASNS, KRT19, TLNRD1, NTN3, LONRF1, CRIP3, TPPP, FBXL18, MATN3, BMF, PTPRZ1, UTS2B, ADM2, NUDT6, ADISSP, VEGFA, RPL22L1, CASP10, HSPA1A, GRIK1, AXIN2, RPS4X, G0S2, ZYX, WNT11, LNX1, TMSB15A, CYSLTR2, PON2, TAGLN, NBEAL2, PHLDA2, SCIMP, TMEM106A, KALRN, JHY, SACK1A, YPEL2, SIDT1, HSPA1B, SSPN, DIRAS3, PCNT, MBD3, ECEL1, EHD4, MEOX1, RBPMS, LRRC37A, CHI3L1, SERTAD1, RNF41, RIMS4, RRM2, AARS1, DMTN, ZNF846, FRRS1, MAGIX, ANGPTL4, IL33, IL1A, KRCC1, MKX, TICAM1, DEPDC4, KLHDC9, PPIF, RBM43, ZHX2, ARL4C, LIAS, UCHL1, MYPN, NTNG1, SEMA4B, AP1S3, S1PR2, CCDC124, PLCD1, YARS1, FGFBP1, TTYH3, DNAJC17, CEBPD, STK38L, FAM221A, TAS2R13, GDPD1, ANKFN1, VAMP5, TRIM2, AMIGO2, GATAD2A, SAPCD2, C1orf74, AGFG2, DCLK1, SLC4A11, ELOVL2, MPP7, DHCR7, CCDC152, BEX2, GTPBP6, SLC1A5, CRB1, ZNF33B, IDH1, MSMO1, OMD, MND1, SQLE, ZMAT1, COL4A1, MAML2, FAM133A, FIBIN, PCED1B, GSAP, FBXO21, PRR12, IDI1, PBX1, MTLN, BCAT1, HDDC3, SCAND1, SCARA3, CCDC197, C7orf57, CCND1, SH3KBP1, MAST4, COXFA4L2, PIGA, TSPAN8, DAPL1, TRIM45, WDR31, TIMP4, SLC30A4, PLS1, WARS1, MT1HL1, PKIG, TUBE1, SLC44A5, NICOL1, KCNK3, REEP2, MLXIPL, RAET1L, TMEM268, PTER, SLC26A11, BLTP3A, TMEM109, DDIT3, CYB5R2, SNX10, RHBDD1, NUPR1, CCDC122, TGFB2, SAT1, ALDH1L2, GNB3, NIBAN1, PTPRB, MT1E, ASS1, RARRES1, KDM7A, SSTR1, CD33, ENTREP3, PCSK9, PTGS1, MRPS33, TTC23L, NHERF2, FIGN, ZBTB7A, FKBP4, GALC, TCN2, DPM2, MBOAT7, ANKRD1, FASN, S1PR5, SRRM2, LAMA1, PKDCC, FAM43A, GPRIN3, CTSV, SLC43A1, NACC2, SLC3A2, ACOT4, DHFR2, WDSUB1, VLDLR, CSNK1A1L, MATN2, VWA5A, CXCL1, CFAP54, ANO7, IL7R, LDLR, CARS1, TNNC1, SLC36A1, PYCARD, SYT7, ADSS1, WIZ, ANKRA2, PCK2, MYH11, XKRX, TPRG1L, S100P, CIITA, SEL1L3, CARF, CAPN15, SLC2A12, GRK4, IGBP1, PDLIM3, EIF2S2, EIF4EBP1, PEX3, MSX1, SLC25A22, PTGFR, HAX1, ZNF572, SDR42E1, HACD2, TNFSF11, ADGRG6, PPP1R36, LAMB3, ARID5A, VSIR, S100A14, ZNF703, MRAP2, ARVCF, CD74, DUSP19, REPS2, ABCC6, MZT2A, HERPUD1, MGAT4A, GPT2, TNNT1, TMEM182, PRR4, FYN, IFT70A, DOHH, EPHA3, HPD, COMT, TUBB4B, H2AC25, DMBT1, ADGRL1, ATXN7L2, COL16A1, PBXIP1, CHRDL1, ABCA1, GRAMD1C, HSPB3, GCNT1, SAMD15, ZNF311, ODAD2, ATP6V1E2, PRMT7, INHBE, FAM222B, NDUFS7, PTPRU, APLF, KRT8, NLRC5, RBP1, LPCAT1, FYB2, F2RL1, SPOCK3, AOX1, PRCD, MTHFD2, FOXF1, ZNF594, RCN3, PPM1E, GCN1, MB, MLANA, MVD, CIB2, TMUB1, SLC38A9, PTGFRN, CLIC4, RPUSD1, MT1F, NPDC1, ERRFI1, ZFHX3, ABCA8, TOR4A, PJVK, YIF1A, NFATC2, TM4SF1, SORCS2, TBX15, ZNHIT2, MMP2, KCNV2, DEPDC1B, DZIP3, C6orf120, INSIG1, SLC38A12, H1-0, ITGB6, HECW2, PLA2G15, PLCB4, KCNT2, IARS1, NMNAT2, TMOD1, PPP2R2B, ATG4D, HSPH1, HLCS, ALDH3B2, COL4A2, ZFP36, CPA4, ZFP90, MAPK4, SYCP2, CMYA5, PTPN23, PXK, TSPAN11, SGPL1, ETV4, SMC1B, SESN2, RAB11B, DNAH7, KLHL29, TCP11L2, WFS1, ADAMTSL5, FAM107B, DLGAP4, STC2, JDP2, TMEM201, MFGE8, SELENOP, MIB2, C1QL1, MAPK10, C6orf136, SLC9A9, EPRS1, NALCN
Column: 41598_2018_26093_MOESM2_ESM.xls-Deregulated_genes-List_of_genes_deregulated_by_DNAJC17_knockdown
Caption: identified 884 genes (4,24% of expressed genes) as differentially expressed in DNAJC17kd cells (Table **S1**)  Table S1

Genes (311): TCN2, KIF3B, WDR31, NIBAN1, MME, CARF, RUNDC3B, LNX1, PRCD, COL4A1, SAMD15, IDH1, GCNT1, MTHFD2, CTSS, ULBP1, GALC, JDP2, ABCA8, CASP10, TUBE1, FRRS1, GRPEL2, C7orf57, ZNF572, PHGDH, ARRDC4, SLC2A12, DAPL1, MATN2, ASS1, TRIM2, PBXIP1, S100P, ABCC6, DYNC2I1, ACOT4, CCDC197, NUPR1, S1PR2, ZFP90, HDDC3, STEAP1, VLDLR, PTPRU, ARMC2, MLXIPL, SAMD4A, CHRDL1, CMKLR2, AVL9, YIF1B, SLC30A4, CD33, ACBD5, GTPBP2, ZNF594, LAMB3, HECW2, DDIT4, KRCC1, BEX2, SLC39A10, HPD, SNTB1, C6orf136, PPM1E, SDR42E1, GAD1, CRMP1, GPT2, MATN3, TMEM182, EPCAM, YARS1, SELENOP, ZNF33B, TNFAIP1, CMYA5, HAX1, RNF41, PIGA, PLCB4, EIF4EBP1, TTC23L, OSCP1, NALCN, PCK2, TMSB15A, CIRBP, C1QL1, PSPH, YPEL5, ADM2, CPE, TRIM45, DOCK2, ITGB6, SYT7, PON2, RBM43, WDSUB1, ABLIM3, BMF, HACD2, SACK1A, REPS2, ZNF311, CIB2, ODAD2, SAT1, PKIG, PCSK1, GCN1, XKRX, TNNC1, MFGE8, CRYAB, VAMP5, ZMAT1, IGBP1, PLCD1, SLC38A9, RBP1, TIMP4, RPL22L1, VEGFA, CXXC4, ACSM3, EIF2S2, PTER, TARS1, TRIB3, SMC1B, SDK1, PEX3, DNAJC17, CYB5R2, DUSP1, SLC9A9, SRPX2, DZIP3, AGT, STK38L, CTSV, ACSF2, CCDC152, KCNMB4, KCNS3, IL1A, RAET1L, G0S2, LRATD2, TXNIP, ATF4, IFT70A, RSL24D1, FAM107B, PYCARD, KLHDC9, CLIC4, ARL4C, FIBCD1, ZNF846, LONRF1, CEBPG, SPOCK3, SSPN, MAPK10, C1orf74, MRAP2, DMBT1, NUDT6, PCED1B, YPEL2, CFAP54, MKX, SEC14L4, FBXO21, SNTG1, TNNT1, SLC43A1, MCCC2, MDH1B, FIBIN, PFN4, DHFR2, NARS1, ECEL1, FAM241A, SLC7A11, PDLIM3, PSAT1, SESN2, RHBDD1, WARS1, JHY, MAP2, EPRS1, GSAP, ZNF419, GRAMD1C, HSPB3, MAPK11, CELF2, CHAC1, SGPL1, ZHX2, PTPRB, SORCS2, DPM2, DUSP19, HLTF, ATP6V1E2, SNX10, COMT, MPP7, FYN, DDR2, DEPDC1B, PTGS1, GCA, IARS1, BLTP3A, FAM221A, EHHADH, MMP2, HLCS, YIF1A, MND1, SIDT1, MRPS33, ELOVL2, S100A14, PXK, PTGFRN, AARS1, SLC1A5, RPS4X, ANKRA2, CCDC122, TBX15, LPAR2, HDAC11, EIF3D, LIAS, TMEM268, H1-0, KDM7A, ANKFN1, DNAH7, SHMT2, C6orf120, GRK4, SH3KBP1, TNFSF11, DCLK1, C6orf62, S1PR5, DDIT3, ICA1, CSNK1A1L, PCNT, SLC3A2, TCP11L2, CARS1, APLF, GDF15, SYCP2, NTNG1, CTH, PTGFR, ANGPT1, FAM133A, GDPD1, PTCD2, ASNS, SEL1L3, HERPUD1, SAP30, SLC1A4, HOXB9, KCNT2, DEPDC4, ABCA1, RIMS4, STC2, PPP1R36, ADSS1, SLC44A5, COXFA4L2, MTLN, CNKSR1, RDM1, ERRFI1, MB, ALDH1L2, GDAP1, XPOT, LMCD1, EPHA3, PJVK, ZNF274, BCAT1, UCHL1, SCIMP, AMIGO2, COL4A2, REEP2, INHBE, RAD9B
Column: 41598_2018_26093_MOESM2_ESM.xls-Down-regulated_gene-List_of_genes_down-regulated_by_DNAJC17_knockdown
Caption: identified 884 genes (4,24% of expressed genes) as differentially expressed in DNAJC17kd cells (Table **S1**)  Table S1

Genes (216): ZBTB7A, IDI1, SCAND1, ZFP36, INSIG1, SLC26A11, LDLR, TMEM106A, EHD4, TSPAN8, MBOAT7, VSIR, TPRG1L, ZNHIT2, ENTREP3, ADAMTSL5, GPRIN3, CRIP3, GNB3, AGFG2, FAM43A, H3C13, SYNGAP1, PLS1, MLANA, SQLE, ANKRD11, IL33, HSPA1B, MYPN, TSPAN11, PRMT7, TMOD1, GATAD2A, FASN, CCDC124, ZYX, ZNF524, AOC2, SCARA3, PKDCC, ARID3B, IL7R, FAXDC2, MSX1, FKBP4, SLC19A1, BAHCC1, KCNV2, KLHL29, TNFRSF1B, NDUFS7, MZT2A, KIRREL3, DIO2, WIZ, FAM219A, TM4SF1, ANO7, KLHL26, FGG, LPCAT1, SGSH, SLC38A12, TAS2R13, NHERF2, SLC4A11, NACC2, SERTAD1, NR2F1, CYSLTR2, H2AC25, LAMP3, FAM222B, LAMA1, TGFB2, TLNRD1, TUBB4B, UTS2B, PBX1, DKK1, GLP2R, TESK1, RAB11B, ARID5A, RBM38, PTPRZ1, MAGIX, SLC1A1, DOHH, RRM2, DHCR7, FBXL18, ATXN7L2, NT5E, MAST4, PCSK9, GTPBP6, EDN2, CD74, CHI3L1, WNT11, NPDC1, MGAT4A, NFIC, TPPP, COMTD1, SEMA4B, ARVCF, LRFN4, GRIK1, KALRN, PPIF, KCNK3, MAML2, AXIN2, MSMO1, RCN3, LAMA5, TTYH3, LXN, PRR12, DIRAS3, MIB2, IRX3, TOGARAM2, ADGRG6, CXCL1, MRPL41, TICAM1, PLA2G15, VWA5A, LYPD1, AOX1, NRG1, ATG4D, MT1E, ZFHX3, CCDC86, OMD, SRRM2, LDHAL6B, MEOX1, SIPA1, FGFBP1, RBPMS, CRB1, MYH11, DMTN, MFSD2A, MBD3, HSPH1, RAI1, NEU4, NICOL1, HSPA1A, CCDC85B, OGN, MVD, SLC25A22, FYB2, SLC36A1, ETV4, TMUB1, TOR4A, ANGPTL4, PPP2R2B, ADGRL1, OAS3, TAGLN, TSPAN13, AP1S3, CPA4, CAPN15, COL16A1, LYPLA2, ALDH3B2, F2RL1, PLCL2, NBEAL2, RARRES1, BTG2, TMEM201, MT1HL1, NFATC2, CEBPD, EVI2B, KDM6B, CCND1, RPUSD1, NMNAT2, NLRC5, KRT19, PRR4, WFS1, MT1F, TBXA2R, TMEM109, ADISSP, FIGN, ANKRD1, UTS2, ZNF703, PHLDA2, SRM, SAPCD2, PTPN23, FOXF1, LRRC37A, SSTR1, GPX1, KRT8, NTN3, DLGAP4, MAPK4, CIITA
Column: 41598_2018_26093_MOESM2_ESM.xls-Up-regulated_gene-Unnamed_0
Caption: identified 884 genes (4,24% of expressed genes) as differentially expressed in DNAJC17kd cells (Table **S1**)  Table S1

Genes (63): SERPINB3, HNRNPH1, HNRNPF, RPL7, PRPF6, RPL7A, ZNHIT2, RPL35, RPL10, RPS3, DNAJC17, HNRNPC, SNRPA1, GCFC2, RPL13, AAR2, RPL12, RPLP1, RPS8, BAG2, RPL26, MYH9, RPLP0, RPL18, NOP2, SNRNP200, RPL36, SNRPD3, RPS24, SNRNP40, RUVBL1, SNRPD2, RPL30, CDC40, HSPA1A, NOP56, TUBB, TFIP11, FBL, RPL5, RPL10A, PPIE, DHX15, RPLP2, AQR, SNRPD1, CRNKL1, PRPF8, PLRG1, DDX21, SNW1, XAB2, SYF2, RPS9, TUBA1B, RPL14, BCAS2, CDC5L, DHX35, CWF19L1, EFTUD2, YWHAZ, CWF19L2
Column: 41598_2018_26093_MOESM3_ESM.xlsx-Foglio2-Unnamed_1
Caption: proteins uniquely observed in the GFP-DNAJC17 sample, when compared with the GFP counterpart (Table **S2**)  Table S2

Paper: PMC5958099
